Gene lists read by software from the paper's tables and supplementary files (Rummagene). Names were converted to human gene symbols, whatever the organism studied; row order is not kept.

Genes (13): ILF2, RBM38, RBMX2, SEC14L2, SOCS4, MRPS31, TAF8, COBL, FAR1, MLF2, TCF3, PAK1IP1, TMEM43
Column: 13100_2025_386_MOESM8_ESM.xlsx-ORF1p_positive_regulators-Gene

Genes (194): RPS18, LDB1, CDC40, UBXN6, TAF1C, MRPS18C, SETX, RPL11, TTI2, TRIM27, PLEKHF2, GTF3C3, TIMM13, THG1L, PRPS2, PIGO, DCP2, NR2C2AP, NFIC, SEC11C, TBP, TMEM43, SSBP4, MRPS10, RBM33, BORA, SUPT20H, KBTBD2, PELO, PFDN5, GEMIN6, DDX31, CDC42EP1, NRDE2, UFM1, TMEM69, SDHD, SLC46A1, AHCYL1, COG8, TTI1, POLR2H, CBX3, RBM15, SPG7, MTPAP, TAF5L, GTF2H3, TAF2, JAGN1, ABCE1, ING5, MLLT10, FAN1, TRAPPC11, GPATCH4, TSLIG3B, HEXIM1, RPL36AL, DUT, EIF3CL, SLC16A6, RAD23B, LSM14A, TBC1D5, SAFB, PRRC2A, ZZZ3, NELFB, CYBA, KLF5, AAMP, WBP1L, SCAF11, TAF12, TSPYL2, SMG5, LSM5, MAU2, AP5Z1, RBM48, RBM34, TADA1, CALM3, C11orf24, SEC63, AGFG1, MRPL40, FTH1, GINS2, RRP15, MPHOSPH8, SNRPA, STRAP, NAA20, MTFR1, GSPT1, YIPF3, NVL, NPM1, GAPVD1, TAF6L, XRCC5, HNRNPC, COMMD9, DNAJC11, MRS2, EIF5, GMPS, COPS8, CENPQ, MED12, MPV17, LUC7L2, MRPL52, TADA3, CPSF6, GLI4, CDC23, PAXIP1, UROD, UBE2M, SMPD4, FLNC, INTS10, YWHAG, SFSWAP, HDHD2, NOP10, RUVBL2, MIS18A, RPL35A, PAF1, PTGES3, BLM, EDC3, AXIN2, CREBBP, CBX5, OPA1, FUBP1, WTAP, UBXN2B, CCT2, MRPS6, LSG1, MRPL46, DAP, DRAP1, GNB1L, ZBTB11, DR1, MON2, SEC23B, TAF10, TSC2, TELO2, CMTR1, CHEK1, ATXN10, DPH3, ZCCHC9, MAPK14, FBXW11, DDX51, TRRAP, OGDH, BTAF1, TPRA1, HSPE1, TUBB4B, DDX6, LLGL2, VHL, CCT3, EIF3C, TAF11, SNRNP200, IMPDH2, PSMC3, SERBP1, TPX2, NUP50, TEX264, LETM1, EDC4, YEATS2, PABPN1, CETN2, EIF4A1, ZNF592, ZNF638, SDE2, SLC2A1
Column: 13100_2025_386_MOESM8_ESM.xlsx-ORF1p_negative_regulators-Gene

Genes (15): ARF5, UBE3A, TAF9, TMEM109, JADE2, PITX2, GPHRB, ZNF57, TMEM87B, PSME1, MNAT1, SH3BP2, UBE2L6, DENND2D, UROD
Column: 13100_2025_386_MOESM8_ESM.xlsx-ORF2p_negative_regulators-Gene

Genes (57): ARHGAP42, PTGES2, RPS6KB1, KLF6, WDFY1, MARK2, GGNBP2, METTL15, NDUFA6, MYNN, NDUFAF6, SLTM, RAB1A, PSMD10, SLC35A5, KIF1C, TMEM147, SPOPL, PLXNA1, EAPP, RAD17, FAM24B, PIGC, CCNT2, ZNF282, COMMD4, GADD45A, CNOT11, SP1, PBK, ZNF343, ZNF76, BIRC2, CCDC25, CLK1, DRG1, SPTSSA, OAZ1, NPHP1, PIK3R4, QRICH1, PDF, MGAT5, KIF14, VAT1, KMT2A, ARID4B, DERL1, TRIM8, ITPA, NDUFA10, SNTB2, TMOD3, APEH, SPAG9, WDR44, TTC13
Column: 13100_2025_386_MOESM8_ESM.xlsx-Lethal_in_ORF2p_WT-Gene

Genes (978): PRKAR2A, LGR6, AAMP, CNOT4, SHARPIN, CCL13, AANAT, DDX19B, TCF12, UQCRH, SRI, MVD, USP54, DCAF7, SNUPN, CNP, WDR5, GTF3C6, RSAD1, PPP1R1B, SOCS4, PTPN4, RFK, EMC7, MORC2, PCBP2, ANKRD40, CDK12, TIPRL, QRSL1, YEATS4, PKIB, GLUL, PIK3C3, PURB, TMA16, MFGE8, DHX35, AARS1, NOS2, TMEM43, NDUFV1, MIPEP, GTPBP1, ACAD9, EML5, SLITRK1, OLFM2, TNIP1, CENPC, MRPS18C, ACTR8, ALDOA, LASP1, WDR83, CDS2, RTF1, COMMD9, JMJD4, DHX29, GNA11, AKAP10, APLP1, RAD52, TAL1, DOC2A, SLC35C1, TRIM37, MTG1, CREBBP, RRN3, PPP1R1A, WDR24, NEK6, ZFPL1, OTULIN, UBXN11, OSR2, HPS3, UBE2K, COA7, SLC2A8, CLK2, NFIL3, PAK1IP1, OPRK1, MRPS24, ZC3H13, E4F1, TMED8, PPP1R9B, PTPN1, NADSYN1, REEP6, MCM10, ABCC2, ZFHX2, MRPS9, GFI1B, NCF4, KIAA0586, MIEF1, MRE11, ZNF609, THUMPD3, TRIM28, GDF15, IVD, GNL3L, PCNA, FANCD2, CMPK1, ACTL6A, CHTOP, SEC14L4, SLC35A1, TMEM106A, APOBEC3G, SDHC, CDK11B, ZNF445, NCBP1, EIF3I, SRRD, NIPBL, HAGHL, BTF3, DPH6, SNAP23, CIC, HECTD1, TMLHE, PCSK9, MBTPS1, RAD54L, COMMD3, RRAGC, G6PC1, PTPN11, ACBD3, DDX42, FANCE, EVPL, NDUFAF1, TEX261, CBL, TASOR2, ZNHIT3, GK5, NFX1, ZMYND11, PRPF3, COBL, NPPB, CNPY2, PCGF1, FANCB, PLA2G12A, KIDINS220, PSMD4, KATNBL1, ENO1, CWC15, NFIC, RABEP1, TRIM56, TPI1, PCYT2, MTHFD1L, MED24, MRPS11, NVL, CGA, PARP6, ZDHHC23, TOMM22, XPC, LSG1, FADS3, NPRL3, MYC, GGA2, RAD51C, MRPS17, XRCC6, SMARCB1, MUC3A, SERF2, RAD21, TTC21B, CKAP2, GOLGA8K, MRPL12, COQ6, SASS6, CNOT9, PARP1, EIF3CL, YWHAE, METTL14, ZFP64, HTR1F, KLHL11, PPP1R15B, APEX1, CDK19, SAMHD1, SRC, NDUFA11, CHD4, NCAPG, COPS8, ARID3B, NTSR2, TRIM36, AIMP2, CLPX, PRKAR2B, ARPC4, GUF1, TP53I11, CBX3, RBM10, RPUSD4, BAZ1A, PPP1R12A, CRYBA1, S100G, MRPL51, TMEM237, SRSF1, MCM2, RHOXF2B, MAPK8, COX16, POLR2H, MMGT1, RPTOR, GTF3C3, RMND1, SEC61B, NDUFB5, DHX37, METTL17, CREB3, MCM8, KRT15, DDX19A, NAPG, NBN, GCH1, USP15, CREB1, RAB36, KRT40, HSD17B7, IDI1, KRT28, MRPS23, LYZL6, SPOPL, NDUFB11, PEX2, DCAKD, YJU2B, ANKRD13B, SLC31A1, MFSD11, ELMOD2, APOBEC3B, SIRT5, NDUFA8, CBR4, SRSF11, NPRL2, LAMTOR1, STT3A, DARS2, SETX, XRCC1, ILF2, MRPS27, SEC14L2, PPCS, DRC8, SETDB1, PPP1R16A, PROCA1, APOBEC3C, ERAL1, ATP6AP2, ISCA2, AK4, RUMY4, CPSF7, MRPL34, CERS5, PLCB2, RAB10, C17orf75, H2AZ1, INTS6, HLA-F, RAB27A, UNC119, SIL1, NARS2, ENGASE, LIG4, MBTPS2, ZNF746, RHOT1, CUEDC1, NUP85, FKBP10, PITPNM1, SPPL3, TIMM8B, WDR44, CBFA2T3, AIFM2, CCR5, ATF6, PRKDC, MCM4, CAMSAP2, XPNPEP1, FNBP1, FAM222B, DGKD, RPL22, RIGI, THOC1, KCNAB2, AKT1S1, BRCA1, MAP3K14, DDX39B, NRDC, BRCA2, RNASEH2C, ALG3, PSMD10, WNK3, RNF14, STAT5B, TOB1, ATF3, ADAM11, NDUFB9, MYL2, MRPL27, GPATCH4, SYNCRIP, VPS16, LIMCH1, SRGAP2B, AMMECR1L, UQCRC1, HSF1, TCF7L2, MAPK14, EMC2, CRABP2, TCERG1, SLC67A2, MCM7, CCDC171, NDUFB7, FANCA, TRNT1, USP31, PPIAL4D, ZBTB17, TRIM68, NDUFB3, GRN, SUPT5H, ARID1A, ACP6, PRRC2A, INPPL1, ADO, PGP, CPEB4, IRAK4, ZC3H18, ARHGAP11B, ATP5MJ, IFIH1, TNRC6A, REXO2, KRT24, PPP1R8, RFX7, PHF1, ALYREF, FUT8, SLC9D1, MRPL33, GPATCH8, MRPS25, CHRFAM7A, NUP188, SMYD3, ARPC3, STAU2, LLGL2, DVL1, NOTCH3, HSPB1, PTBP1, EXOC7, THAP3, AHCYL1, SEZ6, TXNL1, GABPA, MCRS1, SLC25A3, RBM15, TINAGL1, BPTF, VAV2, CENPT, MLLT6, GGNBP2, UBAP2L, KRT7, LDLR, UPF1, MORC1, LIPA, LRRC42, LAMTOR4, CHERP, DMAP1, POFUT1, XPR1, SCAMP3, PIF1, POLR2L, CHST14, FAM114A2, CLIC1, KRTAP1-1, MCM9, PRKX, HNRNPA2B1, MRPS14, PRSS3, NDUFS1, YAP1, GSE1, MRPL15, HGS, ATAD3A, BDNF, TP73, CDK14, MLST8, RNF166, SHC1, FDPS, STARD7, SEC61A1, SLC30A3, SNRPD3, APOBEC3D, SCEL, PDXP, SPATA31E1, NDUFS8, GFAP, TUFM, YLPM1, PFN1, PRKAG1, MCCC2, MCMBP, FIS1, FTH1, ELOC, MTA2, CARM1, ERLIN1, SUV39H2, ATIC, SERGEF, MRM1, NDUFA1, NARF, ZNF316, PARS2, DNMT3A, HAUS7, TFAP4, PCGF2, CNOT11, MYL6, MRPS26, SNRNP25, TRAF4, YTHDC1, DDX60L, FANCC, DHRS11, ATF2, SEMA4D, OSBPL2, FLOT2, TEFM, PINK1, AP1S2, BTBD1, POP4, PAQR4, TARS2, DCLRE1C, ZBTB14, ANAPC11, PRAC1, LUC7L3, USP1, MCM5, CNTD1, DTNBP1, FBXO30, ARL4D, PSMB2, NDUFC2-KCTD14, YBX3, S100A16, THOC2, HMGB2, SRP72, TMEM132A, RUNX1, MED1, GADD45A, SMCHD1, TREX1, GET4, CLASP2, ERCC4, TBC1D3F, XRN1, PUDP, POLA1, SLC39A6, CCDC47, TARDBP, NDUFS7, CSRNP2, FANCG, AFF1, RRAGA, TAF15, EZH1, DNMT1, DLG4, ZNF45, SLTM, ZNF70, IGF2BP2, POLG2, RBM38, EHBP1L1, CORO1C, APOBEC3A, ZNF696, ZBED11, TBCC, DHX9, SWI5, ZBTB11, PSMB6, MORC4, CDK10, RCL1, PROCR, LMO2, ZNF277, CFL1, TFAM, PRKCH, APOBEC3F, MRPS31, HTATSF1, CYSTM1, NDUFB10, DDX28, CDC50A, NME2, KRTAP2-2, SP2, DERA, CNPPD1, FANCF, ZNF101, PURA, RNFT2, SET, MOV10, NDUFS5, TBC1D3K, PGK1, SRP14, TOR1AIP2, AQR, BCAT2, PRORP, NDUFV2, UNG, PALB2, GFM1, MACROD1, COASY, CAMK1, MRPL40, EARS2, IRF2, BUD13, ACTR6, FASTKD2, PPP2R5C, MATR3, TRIM13, UMPS, RPAP3, DCUN1D5, SLC17A5, MRPL17, ARHGAP27, KPTN, PRKRIP1, VPS37A, STX18, XRCC2, DNAJC24, PNKP, KCNJ12, IPO9, PATL1, OSMR, GTF3C5, CWC25, VPS39, KIF20A, RAD51, NDUFB8, ARHGEF19, SRP9, EXOSC1, MAN1A1, WNK1, NDC80, BBS9, FBL, COIL, NFIA, SNRNP40, LARP1, HSPA14, GRSF1, CEP250, MRPL38, MRPL10, SOS1, EHMT2, TEAD1, RSBN1, FANCI, BAZ1B, GNAQ, ATP5MG, NSMAF, SUPT6H, ZRANB2, KRTAP4-16, UCHL3, RAD51B, ATP6V0A2, BECN1, CABIN1, TP53I13, RDH8, SP3, PPP2R2A, GTF3C4, TDRD3, FAM81B, RBL2, MAP4K3, SCAF8, SSR1, TAPBP, MCM6, ANAPC15, EZH2, CTBP1, WDR20, RDM1, AGO2, BMF, KRT20, LHX1, AEBP2, RNASEH2B, RPRD2, COX5A, DDX3X, VPS29, TSEN34, CLCN2, PFKP, NDUFA9, CPOX, EHMT1, FAR1, DESI1, DEPDC5, MEA1, SOX10, MRPS33, KRT17, GAS2L2, ATF7, CBLL1, EME1, HARS1, ZFR, ADAT2, KAT7, MECP2, METTL3, NDUFB4, CHORDC1, MILR1, PCCA, INO80, FANCL, TCF3, MCAT, ATOSB, NIPA2, CCL14, RNF220, MPV17, GOPC, AP3B1, MRFAP1L1, SNX3, UBA3, YTHDF2, COG3, NEIL2, DDRGK1, PEX12, DAP, ZNRF1, RBM5, MPP3, VEZF1, CHRNA7, RBM6, CACNB1, FAN1, WDR76, TBKBP1, ERBB3, PABPC4, SLC11A2, KRTAP9-8, IP6K1, BTBD2, CASC3, CCNF, SKA3, BLM, DFFA, CDKN2D, RAD51D, KDM1A, SH3KBP1, ACTL7A, NOTCH1, DCPS, DNMT3B, MRPS7, MORC3, UBR1, LUC7L2, WAC, VPS8, EPPK1, ARPC1A, ZNF749, CBX5, RNMT, RNASEH2A, LSM6, NDC1, TREX2, RAD50, TAF1B, APOBEC3H, ADPRHL1, COQ2, USP9X, UBE2T, NEUROD2, SPTLC1, SMARCC1, BCLAF1, MAP2K3, RILPL1, NDUFC2, AP2S1, STX10, LARS2, ADNP, PSTPIP2, UNC45B, ERCC1, MRPS5, DRD2, ALDOC, FGF19, TUBB4B, RPA1, PPP1R13L, ORAI1, SLX4, SIM2, CYC1, ABHD4, YIPF3, LAS1L, ABCB9, CDC6, GABPB1, VPS35, CLK3, PGD, CLIP4, BTN2A1, FGF22, TRIM8, NUBP2, INO80E, WIPF2, PCBD1, MRM3, TMC5, INTS12, PBK, AP1G1, POLB, GIN1, ALDH4A1, ZCCHC9, PTRH2, SUPV3L1, XRCC5, TIAL1, CENPA, ZNHIT1, MPHOSPH8, TSC22D4, ERCC6, TMEM170A, XRCC3, LDB1, DHFR, BRD2, NDUFA6, SMARCA5, SDF2, EYA3, PSEN1, UNC13D, SMPD4, MIF4GD, PET100, PABPC1, NPIPB5, MRPL28, YY1, LAMTOR2, API5, MEN1, SARM1, PTGER3, SRRT, EXO1, TSPAN10, VPS18, ALKBH1, TJP3, JOSD2, TASOR, SEC16A, KRTAP4-6, PPP1R15A, SMG8, RBMX2, NDUFAF8, ARHGEF16, RTTN, MLF2, TBC1D15, TAF1C, TMEM167B, NDUFA2, CDC42EP4, SCAP, TDP1, VPS4B, CPVL, TAF8, BAG2, RNF4, MCM3, TSPAN18, SNX22, TSPYL1, SUV39H1, RDH13, EID1, TAF1D, PABPC1L, SLFN11, SLC25A29, SMG6, SPEG, DNAJC2, CREBL2, NAA16, CUX1, DDX46, UBXN7, NAA20, PUM1, SAP30, ERCC5, FARP2, RBMXL1, CCT7, ACTG1, GIP, PELO, SSH2, CBX1, GOLGA8B, SAFB, GPX8, GRB2, SLC25A25, MLLT10, PPHLN1, NDUFS2, EDF1, FERMT2, CXCL11, UTP15, STK17A, FANCM, ZNF205, COA3, PEX1, HARS2, PDK2, FAM120A, KRTAP4-8, RIOK2, KRT23, CFDP1
Column: 13100_2025_386_MOESM9_ESM.xlsx-ORF1p_positive_regulator-Gene

Genes (1126): TTI1, KLF5, SCAMP3, KBTBD6, CLNS1A, THUMPD1, CFAP298, LRPPRC, WTAP, CCAR2, SLC27A3, EIF3CL, BTAF1, EIF5A2, RAD23B, SECISBP2, WNT1, PTPRG, MOAP1, COG8, RAB5B, TSC22D4, APOBEC3B, ACSS2, POLH, ACP1, EXOSC6, CHURC1-FNTB, FAN1, DPP9, MOB1A, VDAC1, LSM10, TSLIG3B, TREX1, PHF14, FBL, EZH1, CCNDBP1, PET100, CCDC174, ELOF1, UBE2Z, MRI1, MPV17, TPMT, NBN, RAB36, BCAT2, CD83, SCEL, LPP, NUP50, ST3GAL2, L2HGDH, MYCBP, MED4, HNRNPA2B1, MRE11, SRRT, MAK16, UPF1, SETDB1, RNASEH2B, CHST14, APOBEC3A, IER5, RBM33, FANCA, FANCF, SLX1A, USP39, PNRC2, EMILIN3, OPA1, DDX20, DNMT3B, PGP, NDUFB1, PAPSS2, TNPO2, CLMB, MRPL49, TDRD3, EZH2, PABPN1, UBXN2B, CREBBP, REEP6, POU2F1, FANCC, MIS18A, PCNA, CMIP, NELFA, GJB2, GHRH, AP1M1, ILF2, PLEKHF2, FAS, STRADB, GTF3C3, CUL4B, NOP10, ZC3H18, XPA, RP9, ZNF281, U2SURP, RFC1, MCCC1, NPRL2, KPTN, TAF1C, TRAPPC11, RAB11FIP4, AIFM1, GNPTAB, GPHRB, UBAP2L, FANCE, TCEAL8, CCDC68, OTULIN, MON2, TMEM43, POLR2L, FUT8, ATAT1, PCGF2, TRIM56, FUT5, DCUN1D5, NUDT16, ZNF451, GEMIN7, PSMB2, NPM1, UBXN6, SNRPD3, MLLT10, RPL10, CES2, TRIM27, SNRPA, TSPAN18, CCDC171, SMCHD1, HOXB7, SUPV3L1, TP53BP1, UBE2M, SNUPN, EIF4ENIF1, CACUL1, PUS3, FANCL, OPRK1, RSF1, MST1R, ADPRHL1, LDHB, WBP1L, SOX10, CSTF2, CDCA5, SEC11C, DOC2A, GTF3A, IMPDH2, PIGO, DCLRE1C, TRIM13, MRPL40, EIF5B, RYBP, SLC2A1, SFSWAP, XPNPEP1, MUS81, UBE2T, TIMM13, DDX18, ZNF70, GID8, DOT1L, LETM1, YEATS2, TXLNG, KCTD5, CETN2, SERPINH1, COA7, RRP15, EDF1, P2RX4, ARHGAP27, LLGL2, MCM8, SGF29, UBXN2A, WWC1, MRPL46, RAD54L, DCPH1, JOSD2, DUT, PPIAL4D, MKLN1, FAT1, PTGES3, KIF1C, TTC14, ATXN10, PPP1R15A, CENPH, IGF2BP2, STK11, SNRNP25, CEP70, TRA2B, RAB21, TMEM183A, SYNCRIP, RPL36AL, AHCYL1, FIRRM, MAF1, NTSR2, DDRGK1, SHKBP1, ZBTB17, XPO7, SSBP4, STK17A, MRPL28, KLHL21, CHD4, SNAI1, PRPF18, LSM14A, CHEK2, PRR22, HECTD1, IFT22, CASK, NUB1, KCNJ12, NPM3, POLA1, NR1D2, RPGRIP1L, ERLIN2, SMARCC1, VOPP1, MCM4, NCOA2, PUDP, CCNYL1, PABPC4, FLYWCH2, LDB1, C1orf216, MTPAP, LSG1, PAXIP1, SLC11A2, ARPC3, UXT, GEMIN2, FAM91A1, RPL35A, REV3L, YBX3, COX16, SURF1, PRPF31, ERCC6, RPL11, EIF2AK4, DUS4L, MORC2, PRPF3, HEXIM1, ADAT2, SRP72, SDHD, NUCLEOLIN, PPP1CA, HEMK2, CYSTM1, NFKB1, SHC1, GPATCH4, KCNS1, ZNF445, RMND1, USP17L24, THG1L, FDX1, NFIX, POMGNT1, NPIPB5, ATP13A2, WRAP53, RIOK3, PCGF1, EIF4A1, NKIRAS2, ZNF518B, CWC15, AKT1S1, CAPN10, ANKRD50, CYBA, ADCK5, FARP2, SPATA31E1, DDX46, NPPB, TRNP1, CCT3, LAS1L, RNF14, CTBP2, CTBP1, SUV39H1, INTS15, SLC67A2, THUMPD3, SPTY2D1, HDHD2, ITPRIP, SMG5, TASOR, DAP, GGA2, LSM11, NPAT, TAF4, CENPQ, PPM1F, UQCRB, SPAG9, DGKD, MAPK14, ESF1, PDF, FAM20B, UQCRH, TRRAP, PLAU, DNMT3A, SEC14L4, USP10, RAD52, TPRA1, RIPK2, SUPT5H, HELLS, YJU2B, ALDOA, TBP, ZFR, TP53I11, PPP2R1A, ERCC2, MCM9, RAD17, TRIM64B, DRAP1, CIT, TRMT10A, KIAA0586, RPL36, URGCP-MRPS24, PIAS4, DHX29, GDF11, SNRPD1, PTP4A3, RASA4, TSLIG3C, TYK2, MCMBP, HMBOX1, HTR1F, TRMU, NELFB, FXR1, RXRB, TSPAN9, CREB3, USP37, HAUS7, GABRD, MAU2, SAP30, EHMT2, UMPS, TMA7, RDH8, LGR6, PNKP, DDX19A, DDX23, TRIM8, RBM34, BLM, ING5, TNFSF12, RHOA, PRRC2A, IRF5, SNX3, SYDE1, SLC25A3, ZDHHC23, NEFH, LUC7L2, NUBP2, SEC63, ARPC1B, ILF3, LIG4, RGPD6, YWHAG, SOCS4, RIOK2, FANCG, TBC1D30, SERGEF, NF2, PAF1, SLA2, BAZ1A, MYL2, MPHOSPH8, RNASEH2C, SLC25A41, TPGS2, ATXN2, SSB, CPAP, INO80, SEC23B, BRCA2, ELAVL1, ZNF461, WNK3, COQ6, CLIP4, MATR3, HERC6, SEC14L2, TXNL1, RNASEK, SH3KBP1, MEN1, POP4, TAF11, YIPF3, TRIM26, RAD51D, ERCC5, SIRPA, SLC9D1, NVL, FAM217B, SURF6, THOC6, TMA16, DHX15, RNFT2, MCM2, PABPC1, MCTP2, GUF1, OSMR, CARNMT1, SAMHD1, PIAS2, MORC1, PRDM4, DEPDC5, DYRK1A, INTS6, IRAK4, HNRNPF, RCE1, PTPN1, NDUFB10, RAD51B, EIF4A3, TSPYL2, AAMP, SLC35A1, CD2BP2, CCT4, DENND1A, MCM3, PSMA3, FUBP1, CASC3, STX18, APOBEC3C, FLYWCH1, C22orf42, UBA2, BTN2A2, RUMY4, BORA, RBM10, MCM7, DCP1A, ARF1, BANP, FBXW5, MCM6, SLX4, STK38, RPS24, SRSF1, TUBB4B, RBM6, ZNF491, EWSR1, SKIC8, NDUFS4, PDP1, SRGAP2B, LIN37, CCR5, DR1, TAF10, WDR26, SMARCB1, CWF19L1, ANKRD28, RPS18, MCM10, DDX31, TFCP2, RPA2, ORC4, RAD21, ATXN7L3, EHBP1, SSH2, GTF2H3, CENPM, BRAT1, CCT8, RBL1, NFASC, RILPL1, DSG2, ZMYND11, INTS10, STRAP, NPRL3, MBIP, DDX5, HIRA, SMPD4, BAZ1B, PSTPIP2, TADA3, ZNFX1, ZCCHC8, S100A6, NAA20, PSMC3, ARL6IP6, SMARCD1, PPP2R5C, ZC3H14, FANCD2, TEX10, ZNF638, POLR3H, SPG7, MTFR1, WWOX, XRN1, PRKX, FGF22, ZCCHC9, SFR1, RANBP9, CRABP2, DAD1, COMMD9, TAF12, AQR, GSPT1, DPH3, INPP4A, MRPS6, SMN1, NCOA5, NUDT2, EIF3C, CHD1, GNB1L, MRS2, ALG3, IPMK, BMAL2, MAP3K13, ATN1, CGA, CDC42EP1, ZNF112, TRIR, NT5C, NEK6, PAQR4, ZNF592, SF3B3, HDDC2, SENP3, WDR62, NRDE2, DHX37, SIPA1, LSM6, C11orf24, SYTL2, RUVBL2, MECP2, TBC1D15, NFYB, ZNF7, SRSF11, CUL1, TAF2, RBM7, SCAF11, PGPEP1, ALDH4A1, ASF1A, SMARCA4, RNF4, TMEM59, SNRNP200, SNRPB2, PRCC, ACO2, CENPA, EIF5, MNAT1, SMARCA5, CNOT1, RAD50, SLC46A1, DLG4, XRCC3, DCP2, HNRNPAB, IPO11, FAM171A2, EXOSC1, WFS1, DNAAF5, RMI2, TMEM52, AK4, CDK12, UBE2I, TADA1, WRN, HTATSF1, NSMAF, SOD1, MPRIP, UBA3, EDC4, DDX6, SPRTN, LSM1, TGFB1I1, YTHDF2, BARD1, PTGER3, RBMXL1, PURB, PLA2G12A, PRKAR2A, ATP6AP2, OSBPL1A, HGS, HOXB6, POLK, SUPT6H, PPP1R1A, ANAPC15, PALB2, TRPM2, FTH1, FRAS1, DNAJC11, LSM5, COQ10A, USP1, SETD1B, AXIN2, CHAF1B, CBX1, ZNF609, POLB, QRICH1, GABPA, PDHB, SUPT20H, RANBP3, MED12, FANCI, SERBP1, PAK1IP1, FANCM, DNAJB2, SRSF9, TEX2, CDC5L, POLR2H, PABIR1, RNF214, XRCC1, FASTKD2, NUP107, SMG6, ANKRD13D, TCP1, HDGF, TMEM69, TXNDC17, TMEM143, PRPS2, TDP1, CDC40, SETD5, ZBTB11, LEO1, LRRC40, HSPE1, SUPT4H1, SLC1A5, CPSF7, WDR20, STAU1, CDC23, ELF2, ZZZ3, MBD3L3, VPS41, ZNF343, RARG, G3BP1, SUV39H2, KRTAP4-16, TRNT1, SMIM7, GPN2, SETX, CMPK1, ABHD4, TSC2, PABPC1L, SF3B1, IST1, RBM48, HNRNPD, TIPRL, YPEL5, RELL2, RMND5A, BRD8, TBC1D24, CENPT, PHF3, SLC7A6, PRRC2C, USP7, NME2, SKP1, MID1, PARP1, FXR2, ACAP3, GTF3C2, RPL19, VPS13B, TPD52L2, ELMO3, INO80E, ZFHX2, TSPYL1, CDK10, PDS5A, TIMM44, BSCL2, ALKBH1, ACTG1, PWP1, NXT1, USE1, EFNA3, GNL3L, E2F5, CLPX, MED15, MIF4GD, EEIG2, USP15, GPI, MCOLN1, THAP3, GNAQ, VHL, SDE2, TMEM237, JAGN1, AGO2, AAR2, UBALD1, KBTBD2, VEGFA, NDUFB9, APOBEC3H, FAM81A, SETD3, BCL2L2, GPCPD1, RPL39, MPZL2, CDADC1, UBE2E2, PDE12, APOBEC3D, XRCC2, DIS3, AP1S2, CPSF6, ERCC4, DYM, RNF166, RNASEH2A, EIF3I, RAPH1, CFL1, CYB5B, MSANTD3, DHX36, UBR1, ZNF45, XRCC6, ARF5, CCDC137, FBXW11, IRF2, RANBP1, CNP, QSER1, ZSCAN32, MAN1A2, CEP44, RGS10, ACADSB, RBM15, ASF1B, RCL1, GTF2H5, TIMM8B, CBX5, DCBLD1, NRDC, AP5Z1, CFAP36, HSPB1, NCF4, ITPA, TELO2, ABCE1, MSH2, ADK, ZNF746, CCAR1, UBP1, APOBEC3F, PPIH, ELOC, DDX19B, PSMC3IP, CAND1, SLC16A5, TASOR2, MRPS18C, RBM42, RNF220, HS6ST2, VAV2, STYXL1, NPHP1, MORC4, MAPKAPK3, ZNF101, SRF, ITPK1, FANCB, PSMD4, SLITRK1, RAD51, IFIT5, MMACHC, FAM81B, PPHLN1, RBM12B, TRAIP, BTRC, UTP15, UFM1, TINAGL1, ARID1A, CALM2, OGDH, PIGY, FAM120A, ZNF503, NUP85, SRSF10, DHRS7B, UTP14A, FAM50A, MAEA, STAT6, CCDC88A, ZNF740, DNTTIP2, NR2C2AP, SKIC2, CCT6A, NDUFA6, ACTL7A, UBE2V1, GLI4, INTS13, TAF5L, NEU3, NUDT15, PPM1G, DHX9, RPAP3, ACP6, NCBP1, ATP5MG, TPX2, GAPVD1, GEMIN6, RPL18, STAU2, GMPS, SPI1, MRPS10, RPRD2, TOMM22, DBR1, APEX1, ZNHIT6, CDC73, EDC3, DHFR, RHEBL1, DDB2, EHMT1, EIF1B, SWI5, PTPMT1, ATPAF1, CLK1, CXCL11, TAF8, ENDOV, DNAAF10, PHTF1, MRPS14, TGFBRAP1, FLNC, SLBP, TRIP12, CCNI, DCTN1, NCAPG, ZNF598, PSMD7, CCDC50, BRCA1, TEX264, SLTM, TEAD4, TRAPPC13, C1GALT1, SMC3, WNK1, TMCO6, SUB1, RBBP4, CEP89, SAFB, CBX3, EIF2AK1, H3C12, RIF1, TRIM36, NOTCH1, TFAP2B, PRKDC, GINS2, RBL2, PURA, COA6, NSMCE1, TRIM28, CTNNA1, MEPCE, CCT2, LARP4B, ENGASE, REPS1, CMTR1, PPP1R12A, ZFP36, PPP2R5D, FAAP20, DPM2, TCF3, MAP4K5, TNIP1, WDR4, BTF3, XRCC5, RDH13, TGM2, SDHC, TBC1D5, DRD2, ZNG1B, ATP6AP1, HNRNPC, MORC3, DDX42, SBF1, COPS8, PFDN5, TAF6L, MED21, MCM5, NDUFA10, PDZD8, PHF12, APOBEC3G, ANG, ERCC1, PACSIN3, ZFC3H1, ARHGEF19, ATF7IP, DCAF15, SKA3, CALM3, AGFG1, DDX51, CHORDC1, RPS6, CCDC25, SLC39A6, SPTLC1, RAD51C, DNMT1, ZNF100, CLK2, SYF2, CBLC, BUD13, CCT7, RIGI, CDK11B, PDIK1L, CHEK1, SLC35H1, OAZ1, WDR77, RPL37, MOV10, HNRNPL, COQ5, TSEN34, PGLS, ETV4, GEMIN8, SLC17A5, NARF, ZSCAN25, ZNF57, RTKN, CBLL1, PEX2, SLC12A6, SLC16A6, RBPJ, EED, DOHH, TAF3, MRPL52, ELL, NFIC, PELO, S100G, ST6GAL1, CLIC1, TTI2, PCF11, KMT2D, MFSD11, ANXA3
Column: 13100_2025_386_MOESM9_ESM.xlsx-ORF1p_negative_regulator-Gene

Genes (510): RCL1, DDX20, TMEM87B, UBE3A, PSMA4, TELO2, DDX51, BDNF, UQCRH, HINT2, JADE2, TMC5, ZC3H11A, RAD50, MPHOSPH8, ALDOA, SPATA31E1, PALB2, PSMA3, MUL1, MID1, PCBD1, CHST14, HAUS7, CGA, POLR2L, CDS2, PPP2R1A, RBM10, MCM8, PLA2G12A, TAF5L, KRTAP4-16, SH3KBP1, DRD2, HTR1F, TEAD1, EHMT2, RRAGB, RCHY1, AAMP, ELOC, TASOR, DEPDC5, MCM3, CREB1, RNASEH2A, FASTKD2, RNF6, TRAIP, RABEP1, APOBEC3A, RNF7, FARP2, KCNJ12, ZNHIT6, NDUFB9, XRCC3, MDM2, PHF12, CCT6A, RFC1, ZNHIT3, RAD54L, RRN3, OSBPL2, RAD52, ANAPC11, HSD17B1, RIPK2, SLC35A1, SLC11A2, HLTF, POLB, KDM4B, IRAK4, PARP2, NUP107, SUPV3L1, ACO2, COPS8, SUV39H1, BRCA1, WRAP73, MCM2, FAM24B, UBR1, USP7, ACTG1, FXR2, MCM6, DHFR, SEC14L4, HUS1, TRA2A, RNF4, BTBD10, SLTM, HTATIP2, FANCC, UMPS, GNA11, NUP85, PSMB6, NBN, FANCE, PFN1, PSMB2, UBE2L6, FGF22, APOBEC3F, APOBEC3C, CEP89, ALDH4A1, TTC9C, MIF4GD, EZH1, MCM10, MSANTD2, ZNF57, SPTLC1, XRCC6, SRP72, MAP4K5, UROS, DNMT3A, FANCA, HSD17B7, DGKD, DOC2A, LLGL2, SKP1, UPF1, COMMD9, PCNA, RAD51B, MCM5, SYTL2, KIFAP3, GIN1, E4F1, CMPK1, PIAS2, SUPT6H, FAS, WNK1, MRPS31, SRC, HSPB1, GK5, PITX2, FECH, GUF1, SETX, ERCC5, PURA, FANCM, EFNA3, EIF3C, MORC3, BLM, FTH1, MORC1, PRDM4, XRCC5, FANCD2, DR1, FAN1, CBX1, NCBP1, TNIP1, APOBEC3G, AP1S2, EHMT1, NOTCH3, PSMD6, PARP1, QSER1, CCR5, FANCG, TOMM22, UBE3B, AP3B1, YAP1, APOBEC3B, PTGER3, NTSR2, ZFR, STK11, PIGT, ARPC3, SMARCC1, RNF220, OTULIN, PRPF19, TIMM44, MOB1A, SOX10, GNAQ, MAPK14, ZMYND11, MCM4, TREX1, LYSMD4, RPAP3, RAD51, PPIAL4D, MPI, CACUL1, CAMK1, DENND2D, BAZ1A, CENPH, TMEM109, HECTD1, YJU2B, RAD51D, STRAP, NPIPB5, NUFIP1, VHL, TRIM28, SLBP, WDR20, SRSF1, SERGEF, CDK12, RGPD6, ARF5, PCGF2, SMARCA5, RAP1GAP2, TMEM52, SNX22, NAPG, SYNJ1, TIMM13, PECR, SLX4, DDX19B, VAMP8, SNX17, CPSF7, PTPN1, INO80E, CEBPB, VAMP7, SNX3, PPP1R15A, MYL6, SCAMP3, PNKP, CWC15, AQR, TTC7A, DHRS4, FANCF, RDH8, CBX3, ZFHX2, SNRNP25, NCAPG, CLNS1A, PUDP, SRSF11, ESF1, MORC4, FANCI, DDRGK1, SWI5, TRIM27, EZH2, RPS4Y1, SYNCRIP, FANCL, NPRL3, NOTCH1, OGDH, PABPC1L, APEX1, RNASEH2B, POFUT1, DCUN1D5, LGR6, SAP30, MRPL30, SSH2, CDK10, RNASEH2C, CBLL1, MNAT1, LIG4, GDE1, MPRIP, BUD13, INPP4A, FANCB, REEP6, EGR1, NRDC, PHTF1, ERCC4, TRIM37, RAD21, CNP, RBL1, ATP5MG, KLHL9, CMIP, BRCA2, GLI4, GINS2, TUBB4B, ATM, DLG4, ALG3, PRRC2A, TAF2, CASP8, G3BP1, TMEM167B, EED, SH3BP2, RAB11FIP4, DHX9, PYCR1, APOBEC3D, SETDB1, ZNF280D, PURB, NCF4, RAD51C, S100A6, BBC3, CCNDBP1, BARD1, AGO3, RDH13, TIMM8B, MUS81, MICOS13, ZNF70, RPRD2, NEDD4, NEK6, SCEL, MOV10, RCE1, CCDC171, SPPL2A, ALYREF, SIAH1, OPRK1, EMP2, MTA2, TRIM36, INO80, TAF9, CBX5, CCDC32, XRCC2, ERCC6, YEATS2, PPM1G, UBE2Z, CNPY2, COX6A1, MLLT10, ADM, RANBP3, ZNF445, SPTY2D1, YBX3, PRKAR2B, ERCC1, NPPB, DHX15, KIAA0753, CDKN2D, MEN1, SAMHD1, TGM2, ALKBH1, COQ6, ANKRD40, MCM7, CCT4, UTP15, PABPC4, PARVA, UTP14A, GPHRB, DDX19A, CTBP1, MORC2, BTF3, PTPRG, KBTBD2, MAF1, ACTL7A, MGAT1, MYL2, KPTN, FH, ACP1, MRE11, SPG7, PCGF1, DNMT3B, SGF29, PRPF4, AIFM2, GPR161, WRN, MCM9, PSME1, RPL10, PACSIN3, SLITRK1, RPL39, AK4, TADA1, NSMF, TRIM26, FADS3, ARHGAP27, EPCAM, PAK1IP1, ZNF316, UBE2T, PPP2R5C, RAB36, MCMBP, CCT8, LIMCH1, PPHLN1, XPNPEP1, SRRT, NUP42, SMCHD1, GCH1, EIF5B, RWDD3, CXCL11, TIPRL, RTN4RL2, ZCCHC3, XRN1, LY6E, TASOR2, TDP1, NPM3, S100G, MECP2, XRCC1, VPS13B, ZSCAN32, CASP6, CLK2, FAM81B, FIGNL1, PTRH2, TRADD, WNK3, CCNYL1, INTS6, ZBTB17, APOBEC3H, STK17A, PSPC1, SLC25A3, SERTAD1, PARP6, PABPC1, DDX42, PSMC3, SUV39H2, RNF166, NSMAF, DNMT1, SAFB, PPP1R1A, BAZ1B, TSPYL1, PGP, ZDHHC23, MAN1A2, XPC, UBE2R2, TPRN, COA7, MRPL28, AGO2, MRPL49, GABPA, PLEKHF2, CAPN10, STYX, USP15, CBL, DCLRE1C, RPGRIP1L, DNAJC11, NPRL2, VPS35, POU2F1, TBC1D15, ADAT2, PRKDC, SNUPN
Column: 13100_2025_386_MOESM9_ESM.xlsx-ORF2p_negative_regulator-Gene

Genes (736): MCCC2, CLN3, PLEKHM1, AGO2, AP1S2, RAD17, ALDOA, FANCC, UBL7, QRICH1, ANKEF1, SNRNP200, SERF2, CORO1C, ORMDL2, SMCHD1, YWHAG, IL6ST, SKIC2, NRDC, KDM3B, CCR5, SHC1, POLB, XPO7, POLR2L, SOS2, PIAS4, KIF20B, WDFY1, TASOR, CEP44, DDX31, FADD, ARHGEF16, NSMAF, GDE1, SPTSSA, USF2, DNTTIP2, RPS4Y1, PXMP2, JMJD4, CCNYL1, ADNP, RAD51D, GTF3C2, HEXIM1, MORC3, SEC23B, RBM10, FAN1, RAD23B, MISO1, FERMT2, SAMHD1, STRIP1, EXO1, MCM7, GADD45A, PNKP, SUV39H1, ATAD1, NDUFS4, NDUFB1, GGNBP2, SLC35A5, SEC24C, PAXIP1, PITPNM1, NCOA5, AXIN2, BCL2L13, ADAT2, TACO1, IL10RB, EHMT2, IER5L, RNASEH2A, PCSK9, RAD50, RSU1, NDUFA6, ZNF100, CABIN1, PRRC2A, ALKBH1, UPF1, PATL1, MOV10, APEH, NKIRAS1, RAB1A, ARF1, MRPL46, ZKSCAN2, FAM81B, PUDP, FANCM, DDRGK1, SLC11A2, ZCCHC3, TAF12, JCHAIN, PUM1, ARHGAP42, TUBB2B, CPSF7, TAF10, DERL1, UBE2T, AK3, CCDC171, OTULIN, ARHGAP27, APOBEC3D, FGF22, POLE3, PDZD8, DRD2, WRAP73, HNRNPD, RAB40B, SPAG9, MTFR1, SERAC1, CCNT2, MAPKAPK3, SLC10A3, ERCC6, SWI5, ZNF70, HNRNPA2B1, SNX1, LAPTM4B, ASPH, ATAD3A, WDR91, GALNT6, MYNN, EPCAM, SUPV3L1, TIPRL, TDP1, ESF1, KLHDC4, BRD8, RAB36, ETFB, KIF14, CTNNA1, GPAT2, TRIM36, TRIM28, BANP, DHX29, SLX4, DRG1, ZNF280D, RGS6, SNX17, HOXB6, NTSR2, REEP6, AAMP, KAT7, TNIP1, PIK3R4, UQCRH, CDK12, ARID4B, PPP1R1A, PPHLN1, LRRC57, PURA, ZNF205, LARP1, HSD17B4, NPRL3, HPS1, SPINT1, TEX261, PIAS2, KLHL9, NEK6, VPS41, KGD4, ZNF507, HID1, AZIN1, SRSF8, KIAA0753, KCNJ12, API5, NPHP4, LGR6, DYNC2LI1, AHCYL1, TMA16, KPNA4, APOBEC3A, SNRNP25, STK38, SNUPN, COPS7B, ITGA5, REXO4, GLT8D1, BSCL2, COA7, TRMT10B, DPM2, NRBP2, RIC8B, FIS1, WLS, ZCCHC7, DDX19B, SPATA31E1, DDX19A, FANCL, SLC16A1, RBM5, AQR, RCE1, SLC9D1, YIPF3, TMCO6, ADO, FBXO5, FAM24B, CCDC142, MGAT1, RAD51, ADM, RNASEH2C, DGKD, SRSF1, MND1, PGLS, UTP15, SSH2, PSMD10, CUL4B, CCNI, FAIM, FASTKD2, KRT15, NDUFAF4, RAD51B, RPAP3, TMOD3, PPOX, CCDC25, SPTLC1, RBM15, RPGRIP1L, SLC39A3, CBX5, TOMM22, RANBP9, CBL, NABP2, PCBD1, SNTB2, EZR, SERPING1, TASOR2, MIF4GD, DHX9, MCM8, PTRH2, PIGY, BAG2, TFPI, NDUFAF6, C1GALT1, SLC25A14, MORC4, KIF1C, MRPL1, TRA2A, PALB2, SMARCC1, ZMYND11, MYCBP, RALGPS2, CKAP2L, BMAL2, PARK7, LY6E, HOXB8, GALK1, CBX3, TIMM8B, ARHGAP35, CLK1, ACADM, MCTP2, RAD52, CHRNA7, NBN, HECTD1, AK4, ACAP3, PSMB2, CRLF3, RNF4, GOLGA3, SRP72, RNF166, MRPL28, NUDT16, STX10, CWC15, AIMP2, STT3A, APOBEC3F, PBK, REEP2, TGFBR2, PTP4A3, DPP3, BOLA1, PSPC1, PABPC1L, GLMP, BLM, DEPDC5, TCOF1, CTBP2, RAD51C, RPS6KA3, RWDD3, SLC12A6, EAPP, SLC35A1, ZFHX2, BRCA1, AGO3, RDH13, ANKRD40, TRIM8, FAM120A, RUNDC3B, MSMO1, KRTAP4-16, CDADC1, SART1, MFSD11, MGAT5, SRSF11, WDR76, KLF6, CKAP2, GABARAP, NPHP1, CSRNP2, PET100, MPI, NSRP1, ACAA2, NDRG3, ZNF664, SLTM, FDPS, SLC27A2, MMACHC, UBALD1, KICS2, FANCG, ERCC4, APOBEC3B, PCNA, PSMC3IP, XRN1, TAF9, ZDHHC7, USP1, FRAS1, ERCC1, IP6K1, SUV39H2, CXCL11, ACOX2, UNC119B, ALDH4A1, RPRD2, DLG4, GATAD1, PDHB, SETX, CLCN3, SASS6, RPS6KB1, NPPB, COMMD4, ZNF219, GNAQ, SP1, KAT6A, TMEM63B, BAZ1A, SAMD13, FLNC, POLH, MLLT10, RDH8, ACTG1, S100G, ACTL7A, SEC14L2, ZNF282, APOBEC3G, PHF19, CGA, RTKN, CBLC, ATP6V1C2, PHF12, CEBPB, ALG3, ERLIN1, DDX42, MCMBP, TTC13, CNOT11, ORC4, IRAK4, MRPS31, STK17A, UNC119, ATP5MG, CTSH, BAZ1B, ATF6, LRPPRC, NKTR, GABPA, XPNPEP1, ZNF138, AMBRA1, MPHOSPH8, TVP23B, NUDT15, TEN1, HAUS7, KCTD18, ZBTB17, OPRK1, DOCK1, GOLT1B, DHRS4, MARK2, EFNA3, URGCP-MRPS24, RASA4, UPP1, PLA2G12A, MIPOL1, SMG8, INO80, PLXNA1, TREX1, PCGF2, MORC2, XRCC3, CDH3, WIPI1, DUSP2, DUS2, COMMD3, EIF1, MIDN, MECP2, VPS13B, WNK1, PUS3, SEC14L4, TJAP1, KNSTRN, TMEM147, EHMT1, FDX1, VAT1, PHTF1, SOCS4, TMLHE, CENPQ, ARF6, MORC1, STYX, GCLM, PON3, PAQR4, DCUN1D5, PCSK7, FASTKD1, RAD21, FIRRM, NCOA2, SAFB, GLI4, WTAP, CMPK1, DNMT3B, MRE11, SCYL3, HMBOX1, DYNLL1, ZNF76, FANCB, DNAJA4, ZFYVE26, PARP9, SLC16A3, RBL1, TRMT10A, RP9, E2F6, COMMD9, MRFAP1L1, RAD54L, MCM3, ERCC5, USP15, SCAMP3, DCLRE1C, TOB1, SMARCA5, ARID1A, PFN2, ELOC, SYNCRIP, CNPPD1, ZFR, SDHAF1, DTD1, UBXN1, CEP170, ATPAF1, SNRPA, WNK3, DAP, COA6, HELQ, NDUFA10, TSLIG3C, TXNL1, TMSB10, MYL2, MCM9, XRCC6, ASF1B, LIG4, HTR1F, PPIAL4D, CPOX, GUF1, SYNJ2BP, USP9X, STRADB, LRRC41, TBC1D15, PROS1, APOBEC3C, NME2, TNPO2, RFX7, OAZ1, HSBP1L1, ANKRD50, CMIP, RAB5B, AMMECR1L, FGFR1OP2, TTC21B, TAF4B, PTGER3, ASXL1, TEX264, THUMPD1, TBCK, SMIM7, BTAF1, SUPT6H, SPG7, ELF2, DNAJC12, MCEE, COX6A1, XRCC1, ACTR5, MOK, SETDB1, MUTYH, CIT, APIP, NPRL2, MCM6, ARL6IP6, BRCA2, PARP1, FANCE, MEN1, EHBP1, HELLS, POMP, PPP1R12A, ASPSCR1, HNRNPA1, CHST14, FANCA, BCL2L12, SSR1, SMIM20, FGF19, C2orf69, FKTN, DNMT1, F11R, TTC9C, SCEL, SOX10, LANCL1, FANCI, ZNF592, CAMK1, PCGF1, ITPA, FANCD2, DNMT3A, UBXN6, FARP2, PSTPIP2, RNASEH2B, RCL1, PABPC1, APEX1, LRRCC1, PABPC4, TSPYL1, TGFB1I1, RRAGD, NSMCE1, SHROOM1, MCM5, YBX1, BNIP2, VEGFA, BCKDHB, SPSB2, PPIB, SPOP, HNRNPU, PDCD4, SERBP1, INO80E, FANCF, CLK2, XRCC5, MCM10, KMT2A, COQ10A, YJU2B, PPP2R5C, PHF3, WDR44, PDF, ZNF445, METAP1, PRKCA, UGCG, RBM6, TTC14, NDUFB10, PGP, PRKDC, PURB, EZH2, MDH2, MAN2B1, SLC25A3, RAB21, MDH1, ADCY3, CDK10, SHKBP1, TNRC6A, BRI3, MCM2, METTL15, DCTN1, SLITRK1, MCM4, SPOPL, ZNF343, GTF2H5, ARHGEF19, AP1M1, APOBEC3H, EPB41L1, PIP5K1A, GTSF1, FLYWCH1, KIF20A, PIGC, EZH1, SNX24, PEX11B, SRI, TEAD1, XRCC2, WDR20, NR2C1, KPTN, SERTAD1, CBX1, PFN1, YBX3, CCHCR1, ERLEC1, BET1, NCF4, SH3KBP1, BIRC2, SET, FBXO30, ZC3H11A, PTPN1, BTRC, NAAA, PRKAR2A, SNX3, IFIT5, PTGES2
Column: 13100_2025_386_MOESM9_ESM.xlsx-ORF2p_lethality-Gene

Paper: PMC12829012 (part 2 of 2)
